Paper: PMC12198369
Gene lists read by software from the paper's tables and supplementary files (Rummagene). Names were converted to human gene symbols, whatever the organism studied; row order is not kept.

Column: 41467_2025_60442_MOESM1_ESM.pdf-9-IRX5
Genes (16): CIZ1, CNBP, GLI2, H1-3, HMGB2, HOXA2, KHSRP, LHX5, MKI67, MTA3, NR2F6, NR6A1, PBX2, TOP2A, VAX2, ZBTB16

Column: 41467_2025_60442_MOESM1_ESM.pdf-10-POPRCOR2UTP2FR2Z1
Genes (14): CCL3, CCL3L3, CCL4, CENPF, EBF3, H1-3, HMGB2, MKI67, P2RY12, SCRT1, SPP1, TOP2A, UNCX, VAX2

Column: 41467_2025_60442_MOESM1_ESM.pdf-10-Unnamed_3
Genes (14): APOD, BCAM, BCAS1, COL4A1, DCN, FN1, ITIH5, MAPT, MEF2C, NEFM, OLIG1, RGS5, SATB2, STMN2

Column: 41467_2025_60442_MOESM1_ESM.pdf-11-Unnamed_0
Genes (5): CCL3, CCL3L3, CCL4, P2RY12, SPP1

Column: 41467_2025_60442_MOESM1_ESM.pdf-11-MAPT
Genes (6): COL4A1, DCN, FN1, ITIH5, NEFM, RGS5

Column: 41467_2025_60442_MOESM1_ESM.pdf-13-20000_Z1F4NR2F2P36L2JUNB_134
Genes (22): BBX, FOXB1, HES4, HES5, HSF1, ID1, ID3, IRX3, JUND, MSX1, MYBL2, PAX3, PBX3, PHB1, RFX4, RFXANK, SALL1, STAT3, THAP11, TOX3, TSC22D4, XBP1

Column: 41467_2025_60442_MOESM1_ESM.pdf-16-FBN1TGFBI
Genes (33): A2M, CEBPB, CEBPD, CSF1, CTTN, ETS1, FOS, FOSB, ITGA1, ITGA11, ITGA5, ITGB1, ITGB5, JUN, JUNB, JUND, KSR1, LAMA2, LAMB2, MCL1, MFGE8, MYC, PAG1, PDGFRB, SHC1, SOCS3, STAT3, TAGLN, THBS2, TIMP1, TLN1, TRIP6, VCL

Column: 41467_2025_60442_MOESM1_ESM.pdf-21-T2
Genes (12): COL11A1, COL13A1, COL1A1, COL1A2, COL6A1, COL6A2, FGFR1, ITGA1, ITGA10, ITGA11, ITGB1, ITGB5

Column: 41467_2025_60442_MOESM1_ESM.pdf-22-Unnamed_1
Genes (13): DLK1, EPHA5, GAD1, GAD2, LHX2, LHX9, NETO2, NRN1, NRXN3, ONECUT1, TFAP2A, TFAP2B, THSD7A

Column: 41467_2025_60442_MOESM1_ESM.pdf-23-C19-FISH
Genes (19): DLK1, DLX5, DLX6, EPHA5, GAD1, GAD2, LHX2, LHX9, NETO2, NRN1, NRXN3, ONECUT1, RAB3B, RELN, SLC17A6, SPOCK2, TFAP2A, TFAP2B, THSD7A

Column: 41467_2025_60442_MOESM1_ESM.pdf-35-ID1
Genes (6): ANXA2, COL1A1, ITM2A, PDGFRB, S100A11, SPARC

Column: 41467_2025_60442_MOESM1_ESM.pdf-36-Unnamed_3
Genes (9): COL1A1, DLGAP5, LUC7L3, NTRK2, NUSAP1, RPL34, RPS3A, TOP2A, WSB1

Column: 41467_2025_60442_MOESM4_ESM.xlsx-Suppl_Data_5_cell-type_markers-Supplementary_Data_2a_Cell-type_specific_canonical_markers_from_the_literature_used_to_determine_cluster_identity
Genes (91): AIFM1, APOD, BCAM, BGN, CCL3, CCL3L3, CCL4, CD53, CENPF, CENPU, COL1A1, DCX, DLGAP5, DLL1, DLX5, DLX6, ELAVL4, EPHA5, FABP7, FAM107A, FN1, GAD1, GAP43, GLI3, H1-3, HES1, HES6, HOPX, ID1, ID3, ID4, IGFBP7, INSM1, IRX1, IRX2, ITIH5, LGALS1, LHX2, LHX9, LMO1, LUC7L3, MAP2, MAPT, MDK, MYT1L, NEFM, NES, NETO2, NEUROD4, NEUROG2, NHLH1, NRN1, NTRK2, NUSAP1, ONECUT1, P2RY12, PAX6, PDGFRA, PECAM1, PTN, PTPRZ1, RAB3B, RBFOX3, RELN, RPL34, RPL5, RPS15, RPS23, RPS3, RPS3A, RUNX1T1, S100A11, SHTN1, SLC17A6, SLC1A3, SOX2, SOX4, SPARC, SPARCL1, SPOCK2, SPP1, STMN2, SYT1, SYT4, TFAP2A, TFAP2B, THSD7A, TTYH1, TUBA1B, VIM, WSB1

Column: 41467_2025_60442_MOESM4_ESM.xlsx-Suppl_Data_6_gene_sets-Unnamed_10
Genes (49): AQP4, B2M, BCAN, CD99, CLU, CPE, CST3, EDNRB, ENHO, FABP7, FAM107A, GFAP, GLUL, GPM6B, GPR137B, HOPX, ID4, ITM2B, JUNB, MGST1, MT2A, MT3, NDRG2, NFIA, NTRK2, PEA15, PLP1, PLPP3, PLTP, PMP2, PON2, PSAT1, PTGDS, PTN, QKI, RAMP1, RGCC, S100A16, S100B, SLC1A2, SLC1A3, SOCS3, SPARC, SPARCL1, TIMP3, TSC22D4, TTYH1, VIM, WNT7B

Column: 41467_2025_60442_MOESM4_ESM.xlsx-Suppl_Data_6_gene_sets-Unnamed_11
Genes (50): BIRC5, CCN1, CCN2, CCNB2, CCND1, CD99, CENPF, CKS1B, CKS2, CXCR4, EEF1D, ENO1, FGFBP3, FRZB, H2AZ1, H4C3, HES4, HES5, HMGB2, HMGN2, HSPD1, HSPE1, ID3, IGFBP2, JAG1, KPNA2, MAD2L1, MDK, MKI67, NASP, NES, PAX3, PAX6, PCDH8, PCLAF, PCNA, PTTG1, RAN, RANBP1, RCN1, RND2, SERPINH1, SMC4, SNRPB, SOX2, SOX3, TOP2A, TUBA1B, VIM, ZFP36L1

Column: 41467_2025_60442_MOESM4_ESM.xlsx-Suppl_Data_6_gene_sets-Unnamed_12
Genes (47): ANK3, BASP1, CELF4, CNTN2, CRABP1, DCX, DNER, ELAVL2, ELAVL3, ELAVL4, GAP43, GNG3, INA, INSM1, KIF5C, KLHL35, LHX1, MAP2, MEIS2, MLLT11, NCAM1, NEFL, NHLH1, NOVA1, NREP, NSG2, PCSK1N, RBFOX2, RBP1, RGMB, RND3, ROBO3, RTN1, RUNX1T1, SOX11, SOX4, STMN2, STMN4, SYT1, TAGLN3, THSD7A, TMSB10, TTC3, TUBA1A, TUBB2B, UCHL1, ZFHX4

Column: 41467_2025_60442_MOESM4_ESM.xlsx-Suppl_Data_6_gene_sets-Unnamed_13
Genes (46): APOD, APOE, B2M, BCAN, CD81, CLU, CST3, DBI, EPN2, FABP5, FABP7, GFAP, GPM6A, GRIA2, HEPN1, HLA-A, HLA-C, HOPX, IFI6, ISG15, ITM2C, MGLL, MT-ATP6, MT-CYB, MT-ND5, MT1E, MT2A, MT3, OLIG1, PDGFRA, PMP2, PTGDS, PTN, PTPRZ1, RAMP1, RGCC, S100A1, S100A6, S100B, SCD5, SCG3, SCRG1, SLC1A2, SPARCL1, TSC22D4, TSPAN7

Column: 41467_2025_60442_MOESM4_ESM.xlsx-Suppl_Data_6_gene_sets-Unnamed_14
Genes (49): AMER2, ANLN, APOD, B2M, CA2, CAPN3, CARNS1, CBR1, CD9, CLDN11, CLDND1, CNP, CRYAB, ERMN, FGFR2, GPM6B, GSN, HAPLN2, KLK6, LARP6, MAG, MAL, MBP, MOG, MYLK, NKX6-2, PCDH9, PLAAT3, PLEKHB1, PLP1, PMP22, PPP1R14A, PTGDS, QDPR, RAPGEF5, RGCC, RNASE1, S100A1, S100A6, S100B, SCD, SELENOP, SEPTIN8, SIRT2, SLAIN1, SLC44A1, TF, TMEM144, TSC22D4

Column: 41467_2025_60442_MOESM4_ESM.xlsx-Suppl_Data_6_gene_sets-Unnamed_15
Genes (45): A2M, APOC2, APOE, B2M, C1QA, C1QB, C1QC, C3, CD14, CD163, CD68, CD74, CSF1R, CTSB, CTSD, CTSS, CTSZ, CYBA, FCER1G, FCGR3A, FTL, GFAP, GPNMB, GRN, HMOX1, IFI30, IRF4, ITGAX, JCHAIN, LAPTM5, LGALS1, LGMN, LYZ, MBP, MZB1, NUPR1, PIM2, RNASE1, SAT1, SPI1, SPP1, SRGN, STAB1, TXNDC5, XBP1

Column: 41467_2025_60442_MOESM4_ESM.xlsx-Suppl_Data_6_gene_sets-Unnamed_16
Genes (48): A2M, ACTA2, ANGPT2, APLN, APOLD1, B2M, BGN, BST2, C1orf54, CALD1, CCN2, CD81, CLDN5, COL18A1, COL1A1, COL1A2, COL3A1, COL4A1, COL4A2, COXFA4L2, CYBA, DCN, EPAS1, FBLN1, FN1, GNG11, HLA-A, HLA-B, HLA-C, IFI27, IFI6, IFITM3, IGFBP7, ITM2A, LGALS1, MYL12A, MYL9, PGF, PTN, RGCC, RGS5, S100A11, SPARC, TAGLN, TIMP1, TPM1, TPM2, VWF

Column: 41467_2025_60442_MOESM4_ESM.xlsx-Suppl_Data_6_gene_sets-Unnamed_17
Genes (51): A2M, ABCG2, ADAMTS1, ADM, AFAP1L1, APLN, ARHGAP29, CA2, CAVIN2, CCN1, CCN2, CD93, CDH5, CLDN5, COL4A1, COL4A2, DOCK9, EDN1, EGFL7, ENG, EPAS1, ESAM, FLT1, FN1, GGT5, HSPG2, IGFBP3, IGFBP7, ITGA5, ITIH5, ITM2A, LIMS2, LMO2, MT2A, NHERF2, PDGFB, PECAM1, PLXND1, PODXL, PTPRB, QPCT, RGCC, ROBO4, SERPINE1, SLC38A5, SLC7A5, SLCO2B1, SPARC, TM4SF1, VWF, ZFP36

Column: 41467_2025_60442_MOESM4_ESM.xlsx-Suppl_Data_6_gene_sets-Unnamed_18
Genes (47): ACAP1, AKNA, ARHGAP15, ARHGAP4, ARHGAP45, ARHGAP9, ARHGDIB, ARHGEF1, B2M, CCDC88B, CD2, CD44, CORO1A, CYTH4, CYTIP, DEF6, DGKA, ETS1, FMNL1, GNLY, IKZF1, IL2RB, IL2RG, IL32, IL7R, ITGAL, JAK3, KLRK1, LSP1, LTB, NCOR2, NLRC5, PYHIN1, RAC2, SEPTIN1, SLA, SP100, SYTL1, TBC1D10C, TCIRG1, TMC8, TNFAIP3, TRAF3IP3, TXNIP, WIPF1, ZAP70, ZFP36L2

Column: 41467_2025_60442_MOESM4_ESM.xlsx-Suppl_Data_6_gene_sets-Unnamed_19
Genes (5): GLI3, HES1, PAX6, SOX2, VIM

Column: 41467_2025_60442_MOESM4_ESM.xlsx-Suppl_Data_6_gene_sets-Unnamed_20
Genes (11): PPP1R3A, RPL13, RPL18A, RPL34, RPL5, RPS15, RPS23, RPS24, RPS3, RPS3A, RPS6

Column: 41467_2025_60442_MOESM4_ESM.xlsx-Suppl_Data_6_gene_sets-Unnamed_21
Genes (10): ARGLU1, COL4A5, FGFBP3, LUC7L3, MEIS2, PTPRZ1, SFRP1, SYNE2, VCAN, WSB1

Column: 41467_2025_60442_MOESM4_ESM.xlsx-Suppl_Data_6_gene_sets-Unnamed_22
Genes (9): AURKB, CCNB2, DLGAP5, H4C3, HMGB2, NUSAP1, PTTG1, TOP2A, UBE2C

Column: 41467_2025_60442_MOESM4_ESM.xlsx-Suppl_Data_6_gene_sets-Unnamed_23
Genes (9): ATP1A2, EDNRB, EPHA3, FRZB, IRX1, IRX2, NTRK2, PTN, ZIC1

Column: 41467_2025_60442_MOESM4_ESM.xlsx-Suppl_Data_6_gene_sets-Unnamed_24
Genes (6): DLL1, DLX1, HES6, INSM1, LMO4, SOX4

Column: 41467_2025_60442_MOESM4_ESM.xlsx-Suppl_Data_6_gene_sets-Unnamed_25
Genes (11): CA12, EOMES, HES5, HES6, KCNQ3, MYT1, NEUROD4, NHLH1, PLCB4, PPP1R17, TMEM158

Column: 41467_2025_60442_MOESM4_ESM.xlsx-Suppl_Data_6_gene_sets-Unnamed_26
Genes (18): CHL1, DLX2, ELAVL4, ERBB4, GAD1, GAP43, MAPT, MEF2C, MYT1L, NEFM, RBFOX1, RUNX1T1, SATB2, SHTN1, SLA, STMN2, SYT1, SYT4

Column: 41467_2025_60442_MOESM4_ESM.xlsx-Suppl_Data_6_gene_sets-Unnamed_27
Genes (18): DLK1, HS3ST4, IGFBP3, LHX2, LHX9, NEUROD6, NRN1, NRP1, ONECUT1, RAB3B, RBFOX1, RELN, SATB2, SLA, SLC17A6, SOX5, SPOCK2, TLE4

Column: 41467_2025_60442_MOESM4_ESM.xlsx-Suppl_Data_6_gene_sets-Unnamed_28
Genes (10): DLX1, DLX2, DLX5, DLX6, ERBB4, GAD1, GAD2, LHX6, NRXN3, SCGN

Column: 41467_2025_60442_MOESM4_ESM.xlsx-Suppl_Data_6_gene_sets-Unnamed_29
Genes (5): EPHA5, NETO2, TFAP2A, TFAP2B, THSD7A

Column: 41467_2025_60442_MOESM4_ESM.xlsx-Suppl_Data_6_gene_sets-Unnamed_30
Genes (20): ANXA2, APOE, CALD1, CCDC80, COL1A1, COL1A2, CRABP2, ID1, ID3, ITM2A, LGALS1, MDK, MGP, PDGFRB, PLS3, PRTG, S100A11, SPARC, TPM1, TPM2

Column: 41467_2025_60442_MOESM4_ESM.xlsx-Suppl_Data_6_gene_sets-Unnamed_31
Genes (40): ABCC9, ACTA2, ANPEP, ANXA2, APLN, APOD, BGN, CALD1, CAV1, CAVIN2, CAVIN3, CD248, COL1A1, COL1A2, COL3A1, COL4A1, CSPG4, CXCL12, DCN, DLK1, DPEP1, EPAS1, EVA1B, GNG11, ITIH5, ITM2A, JUNB, KCNJ8, LGALS1, MGP, PC, PDGFRB, RGS5, S100A11, S1PR3, SERPINH1, SPARC, TAGLN, VTN, VWF

Column: 41467_2025_60442_MOESM4_ESM.xlsx-Suppl_Data_7_gene_signatures-Unnamed_4
Genes (19): BCAN, CD82, CFAP126, CPXM2, DIPK1C, EDNRB, EMP3, F3, FABP7, FAM107A, FIBIN, HEPACAM, HEPN1, HIF3A, HOPX, KCNG1, MT3, SPARCL1, TFPI

Column: 41467_2025_60442_MOESM4_ESM.xlsx-Suppl_Data_7_gene_signatures-Unnamed_5
Genes (22): AURKB, BIRC5, BOC, CCN1, CCN2, CCND1, CDC20, CDK1, CENPF, CENPU, FAM181A, HES5, HMGB2, ID3, MKI67, NOTCH1, NUSAP1, PIMREG, RRM2, SOX3, TOP2A, TTYH1

Column: 41467_2025_60442_MOESM4_ESM.xlsx-Suppl_Data_7_gene_signatures-Unnamed_6
Genes (18): ANK3, CNTN2, CRABP1, DCX, ELAVL2, ELAVL4, GAP43, GNG3, INA, KLHL35, LHX1, NHLH1, NSG2, PCSK1N, RGMB, ROBO3, SCRT1, STMN2

Column: 41467_2025_60442_MOESM4_ESM.xlsx-Suppl_Data_7_gene_signatures-Unnamed_7
Genes (10): CDH5, CLDN5, EGFL7, ENG, IGFBP3, ITM2A, PECAM1, RGCC, TIE1, VWF

Column: 41467_2025_60442_MOESM6_ESM.xlsx-Fig2k-Unnamed_1
Genes (28): AREG, AXL, BTC, CCL11, CLCF1, COL1A1, COL1A2, COL3A1, COL6A1, COL6A2, COL6A3, COL8A1, EFNA4, EFNB1, EREG, FGF7, GAS6, INHBA, LAMC1, LGALS9, PLAUR, PRL, PROS1, SEMA7A, TGFB1, TGFB3, TIMP1, WNT5A

Column: 41467_2025_60442_MOESM6_ESM.xlsx-Fig2k-Unnamed_2
Genes (24): ACKR4, AXL, CD44, CD47, COLEC12, DAG1, EGFR, EPHA7, EPHB6, ERBB4, FGFR1, FGFR2, FGFR3, HLA-DQB2, ICAM1, IL15RA, LRP1, MRC2, PLXNC1, PTPRK, ROR1, SLC1A5, SORL1, TGFBR3
